Paper: PMC10076752
Gene lists read by software from the paper's tables and supplementary files (Rummagene). Names were converted to human gene symbols, whatever the organism studied; row order is not kept.

Column: Table_1.docx-2-Betweenness
Caption: harbored by the patients in the GLA gene and clinical characteristics are listed in **Supplementary Table S1**  Click here for additional data file
Genes (20): DICER1, VEGFA, PIK3R1, RAB11A, VCP, HIF1A, MDM2, CUL3, BRCA1, HSPA8, ESR1, EGFR, HNRNPK, DDX3X, SOX2, MYC, SKP1, YAP1, PTEN, STAT3

Column: Table_1.docx-2-BottleNeck
Caption: harbored by the patients in the GLA gene and clinical characteristics are listed in **Supplementary Table S1**  Click here for additional data file
Genes (20): FOXO3, SEC63, AGO2, VAPB, MYC, RAB11A, ARID1A, SMAD7, PTEN, UBE2D3, VCP, VEGFA, ESR1, ERBB4, SKP1, BRCA1, HNRNPK, CUL3, SOX2, EGFR

Column: Table_1.docx-2-Closeness
Caption: harbored by the patients in the GLA gene and clinical characteristics are listed in **Supplementary Table S1**  Click here for additional data file
Genes (20): MDM2, KIT, SOX2, STAT3, EGFR, CD4, SP1, DICER1, BRCA1, PIK3R1, HSPA8, PTEN, CDKN1B, FOXO3, FOS, VEGFA, ESR1, CCNA2, HIF1A, MYC

Column: Table_1.docx-2-Degree; Table_1.docx-2-MNC
Caption: harbored by the patients in the GLA gene and clinical characteristics are listed in **Supplementary Table S1**  Click here for additional data file
Genes (20): MMP9, ESR1, CCNA2, PIK3R1, SOX2, HSPA8, PTEN, DICER1, FOS, STAT3, HIF1A, BRCA1, MDM2, FOXO3, KIT, CD4, IL1B, EGFR, VEGFA, MYC

Column: Table_1.docx-2-DMNC
Caption: harbored by the patients in the GLA gene and clinical characteristics are listed in **Supplementary Table S1**  Click here for additional data file
Genes (20): HRK, CCL1, AGGF1, JAG1, PTX3, MUC1, PKNOX1, ADAM17, IL6R, ALDH1A1, TNFRSF11B, CD69, TGFBI, CCL20, FASLG, SELE, SOCS5, BMF, CD47, REV1

Column: Table_1.docx-2-EcCentricity
Caption: harbored by the patients in the GLA gene and clinical characteristics are listed in **Supplementary Table S1**  Click here for additional data file
Genes (20): ARF4, SETD2, AGO4, RNF6, FOS, ANKRD28, REST, E2F3, MUC1, PTBP3, SEC24C, HDLBP, APPL1, CCR7, VHL, IRS4, CKAP5, SOCS3, SP1, CCT5

Column: Table_1.docx-2-EPC
Caption: harbored by the patients in the GLA gene and clinical characteristics are listed in **Supplementary Table S1**  Click here for additional data file
Genes (20): SOX2, HIF1A, FOXO3, PTEN, VEGFA, ESR1, IL1B, EGFR, MMP2, MDM2, CD4, MMP9, FOS, PIK3R1, CDKN1B, SP1, MYC, STAT3, BRCA1, KIT

Column: Table_1.docx-2-MCC
Caption: harbored by the patients in the GLA gene and clinical characteristics are listed in **Supplementary Table S1**  Click here for additional data file
Genes (20): HIF1A, IL1B, IGF1R, STAT3, VEGFA, SOX2, TGFB1, CD4, MDM2, ESR1, FOXO3, PTEN, BRCA1, FOS, MYC, CCNA2, EGFR, MMP9, CDKN1B, MMP2

Column: Table_1.docx-2-Radiality
Caption: harbored by the patients in the GLA gene and clinical characteristics are listed in **Supplementary Table S1**  Click here for additional data file
Genes (20): SOX2, BRCA1, EGFR, FOS, CCNA2, VEGFA, SKP1, FOXO3, PTEN, PIK3R1, ESR1, HIF1A, HSPA8, MYC, DICER1, KIT, MDM2, CDKN1B, STAT3, SP1

Column: Table_1.docx-2-Stress
Caption: harbored by the patients in the GLA gene and clinical characteristics are listed in **Supplementary Table S1**  Click here for additional data file
Genes (20): VEGFA, FOXO3, SOX2, HSPA8, HIF1A, PTEN, VCP, ESR1, MYC, STAT3, EGFR, YAP1, HNRNPK, BRCA1, CUL3, SKP1, DDX3X, PIK3R1, DICER1, MDM2

Column: Table_1.docx-3-Betweenness
Caption: harbored by the patients in the GLA gene and clinical characteristics are listed in **Supplementary Table S1**  Click here for additional data file
Genes (20): HSP90AA1, CDKN2A, JUN, PIK3CA, ACTG1, CTNNB1, NOTCH1, MAPK1, EEF2, PPP1CC, CASP3, SIRT1, CREB1, YWHAZ, HSPA5, BPTF, TP53, EGFR, UBE2I, PTEN

Column: Table_1.docx-3-BottleNeck
Caption: harbored by the patients in the GLA gene and clinical characteristics are listed in **Supplementary Table S1**  Click here for additional data file
Genes (20): MAPK1, PSMD7, EZR, HNRNPA2B1, NR3C1, YWHAE, UBE2I, SRSF1, GABARAPL2, TP53, CTNNB1, EEF2, PTEN, HSP90AA1, JUN, UBE2D3, SREBF1, KIF5B, EGFR, LOX

Column: Table_1.docx-3-Closeness
Caption: harbored by the patients in the GLA gene and clinical characteristics are listed in **Supplementary Table S1**  Click here for additional data file
Genes (19): JUN, TP53, SIRT1, YWHAE, EGFR, CASP3, MAPK1, CREB1, NOTCH1, CDKN2A, CTNNB1, HSPA5, XPO1, PTEN, HSP90AA1, PIK3CA, YWHAZ, IGF1R, IL1B

Column: Table_1.docx-3-Degree; Table_1.docx-3-MNC
Caption: harbored by the patients in the GLA gene and clinical characteristics are listed in **Supplementary Table S1**  Click here for additional data file
Genes (20): JUN, TP53, HSPA5, UBE2I, CASP3, PTEN, ACTG1, IL1B, CTNNB1, EGFR, PIK3CA, IGF1R, SIRT1, CREB1, ABL1, HSP90AA1, CD44, MAPK1, NOTCH1, CDKN2A

Column: Table_1.docx-3-DMNC
Caption: harbored by the patients in the GLA gene and clinical characteristics are listed in **Supplementary Table S1**  Click here for additional data file
Genes (20): RRP15, WDR74, FRS2, TNFRSF10B, SHOC2, PRIM1, PPP1R15B, SLC25A36, AP1S3, REXO4, ANK1, PAK1IP1, WDR75, EPG5, MAK16, CCNJ, BCL2L2, RRP36, UTP11, CCNY

Column: Table_1.docx-3-EcCentricity
Caption: harbored by the patients in the GLA gene and clinical characteristics are listed in **Supplementary Table S1**  Click here for additional data file
Genes (19): ERRFI1, CHCT1, DPF2, CALB2, BRWD3, GJA1, CACNG2, CDH2, PTEN, BRWD1, MICAL1, SON, LTN1, SEPTIN7, NR3C2, EPHA2, CNOT1, MRE11, BRD2

Column: Table_1.docx-3-EPC
Caption: harbored by the patients in the GLA gene and clinical characteristics are listed in **Supplementary Table S1**  Click here for additional data file
Genes (20): MAPK1, IRS1, CASP3, JAK2, CREB1, IL1B, IGF1R, TP53, CTNNB1, ABL1, EGFR, SIRT1, PTEN, HSP90AA1, MAPK8, CD44, NOTCH1, CDKN2A, JUN, PIK3CA

Column: Table_1.docx-3-MCC
Caption: harbored by the patients in the GLA gene and clinical characteristics are listed in **Supplementary Table S1**  Click here for additional data file
Genes (20): IL1B, SIRT1, JAK2, EGFR, HSP90AA1, NOTCH1, JUN, BCL2L1, MAPK1, MCL1, MAPK8, PTEN, IGF1R, BCL2L11, TP53, CTNNB1, PIK3CA, CASP3, CREB1, CDKN2A

Column: Table_1.docx-3-Radiality
Caption: harbored by the patients in the GLA gene and clinical characteristics are listed in **Supplementary Table S1**  Click here for additional data file
Genes (20): YWHAZ, TP53, HSPA5, ACTG1, IGF1R, MAPK1, XPO1, CASP3, PIK3CA, YWHAE, JUN, SIRT1, CDKN2A, NOTCH1, EGFR, IL1B, PTEN, CREB1, HSP90AA1, CTNNB1

Column: Table_1.docx-3-Stress
Caption: harbored by the patients in the GLA gene and clinical characteristics are listed in **Supplementary Table S1**  Click here for additional data file
Genes (20): HSP90AA1, TP53, PIK3CA, CTNNB1, UBE2I, POLR2B, AGO2, CASP3, JUN, HSPA5, PTEN, ACTG1, SIRT1, EEF2, CREB1, PPP1CC, EGFR, MAPK1, NOTCH1, CDKN2A
